Source: Rummagene, which extracts columns of genes from supplementary tables. Genes are given as human symbols even where the study used another organism, and not in the table's order.

Genes (7): SIRT1 SIRT2 SIRT3 SIRT4 SIRT5 SIRT6 SIRT7
Column: OMCL2021-7207692.nxml--Sirtuins
Caption: plays a key role in chromatin regulation, tumor formation, and cellular transformation programs [90]. **Table 1**  Basic characteristics of sirtuins and the potential mechanisms in SCISIRT1SIRT2SIRT3SIRT4SIRT5SIRT6SIRT7

Paper: PMC8249122
